Source: Rummagene, which extracts columns of genes from supplementary tables. Genes are given as human symbols even where the study used another organism, and not in the table's order.

Genes (13): PROX1, ANKRD2, TPM1, LPL, ANKRD1, WNT5B, FGF1, HOXD9, ADIG, MYL2, FGF9, TNNT1, PITX1
Column: animals-11-02906.nxml--Gene
Caption: 24 GO terms involved in biological processes of skeletal muscle growth and meat quality (**Table 5**)  Differentially expressed genes identified from short-length sequencing that associated with muscle growth and tenderness by GO analysisANKRD1ANKRD2PITX1MYL2LOC106502520HOXD9TPM1FGF1FGF9PROX1TNNT1LOC102181869WNT5BADIGLPL

Paper: PMC8532877
